Source: Rummagene, which extracts columns of genes from supplementary tables. Genes are given as human symbols even where the study used another organism, and not in the table's order.

Genes (60): ANXA2, AREG, ARG2, ASPRV1, CCL14, CCL15, CCL20, CCL23, CCL3, CCL3L1, CCL4, CCL4L2, CCR1, CD300LF, CEBPB, CLEC4D, CLEC4E, CSTA, CTSD, CXCL1, CXCL2, CXCL3, CXCL5, CXCL8, CXCR2, CYP4F3, DUSP1, EREG, FPR1, FTH1, FTL, GDA, GRINA, HACD4, HBEGF, IFITM1, IFITM2, IFITM3, IL1B, IL36G, JUNB, MAP1LC3B, MAP1LC3B2, MMP8, MMP9, MSRB1, MXD1, RDH12, RETNLB, S100A11, S100A6, SAT1, SELPLG, SLC16A3, SLC7A11, SLPI, STK17B, TIMP2, TMCC1, YPEL3
Column: elife-98867-supp1.pdf-14-Supplementary_File_1c

Genes (58): BSG, C1QBP, C3AR1, C5AR1, C5AR2, CAMK1D, CCL1, CCL11, CCL13, CCL14, CCL15, CCL16, CCL17, CCL18, CCL19, CCL2, CCL20, CCL21, CCL22, CCL23, CCL24, CCL25, CCL26, CCL3, CCL3L1, CCL4, CCL4L1, CCL5, CCL7, CCL8, CCR7, CD274, CD300H, CD40, CD74, CD80, CD86, CKLF, CSF3R, CX3CL1, CXADR, CXCL1, CXCL10, CXCL11, CXCL13, CXCL2, CXCL3, CXCL5, CXCL6, CXCL8, CXCL9, CXCR1, CXCR2, DAPK2, ICOSLG, IDO1, IL10, TGFB1
Column: elife-98867-supp1.pdf-14-Unnamed_0

Genes (45): DPEP1, DPP4, EDN1, EDN2, EDN3, FCER1G, GBF1, ITGA1, ITGB2, JAML, LBP, LGALS3, MCU, MDK, MOSPD2, NCKAP1L, PDE4B, PF4, PF4V1, PIK3CD, PIK3CG, PIKFYVE, PIP5K1C, PLA2G1B, PPBP, PPIA, PPIB, PREX1, RAC1, RAC2, RIPOR2, S100A12, S100A8, S100A9, SAA1, SLIT2, SRP54, SYK, TGFB2, THBS4, TIRAP, VAV1, VAV3, XCL1, XCL2
Column: elife-98867-supp1.pdf-15-DNM1L

Genes (27): ABCA7, ALOX15, APPL2, ARHGAP12, BIN2, C3, CD300A, ELMO1, FCGR1A, GSN, HAVCR1, IGL, ITGA2, ITGAM, LOC102724971, MARCO, MEGF10, MFGE8, MSR1, NCKAP1L, RAC1, RHOBTB1, RHOBTB2, SH3BP1, VAMP7, XKR4, XKR5
Column: elife-98867-supp1.pdf-15-IGHV3-16

Genes (45): ABCE1, CACTIN, DCST1, EGR1, FADD, HLA-A, HSP90AB1, IFI35, IFI6, IFIT1, IFIT2, IFITM1, IFITM2, IFITM3, IFNA1, IFNA10, IFNA14, IFNA17, IFNA2, IFNA21, IFNA5, IFNA7, IFNAR2, IFNB1, IRAK1, IRF4, IRF7, MAVS, METTL3, MMP12, MUL1, MYD88, NLRC5, OAS1, OAS2, OAS3, OASL, PSMB8, RSAD2, SP100, TRIM6, UBE2K, WNT5A, XAF1, YTHDF3
Column: elife-98867-supp1.pdf-15-RNASEL

Paper: PMC11684787
